Source: Rummagene, which extracts columns of genes from supplementary tables. Genes are given as human symbols even where the study used another organism, and not in the table's order.

Genes (181): ACBD5 ADAM10 AFF4 AHR ALDOC AP4E1 ARHGAP18 ARL2BP ARL5B ASH1L ATG3 ATP2B1 ATP8A1 ATP8B4 ATXN1L ATXN7L3B BACH1 BMAL1 BMPR1A BRWD3 BTLA BUD23 CBFB CD226 CD274 CD47 CDT1 CEBPB CHD8 CLPX CLTA CNIH1 CPD CSNK1G2 DDI2 DERL1 DHFR DIABLO DMTF1 DUSP11 E2F2 ELK3 ENTPD6 ETS1 FAM168A FBXO11 FOSL2 G3BP2 GFI1 GNAS GPM6B GPR174 GRHPR GTF2H2 HAT1 HDHD2 HIF1A ICOS IL7R INPP5D IRF2BP2 ITK JARID2 JMJD1C KAT2B KBTBD2 KBTBD7 KCTD9 KDM2A KDM7A KMT2E KRAS LGALS8 LIN7C LMBRD1 LPGAT1 LPIN1 LRRC42 MAF MALT1 MAP3K14 MAP3K2 MCM2 MCM4 MED13L MED14 MED21 MEF2A MEF2C MICU3 MIER3 MLYCD MOB4 MPEG1 MTPN NDUFS1 NECAP1 NEDD4 NF1 NR3C1 NSD1 NSMF NUMB P2RY10 PANK3 PAPOLA PAX3 PELI1 PHC3 PICALM PIGM PKN2 PLEKHA3 PMAIP1 POU2F1 PRKCA PRPF4 PSKH1 PSMB6 PTBP3 PTEN PTP4A1 PURA RBL1 RBM33 RC3H1 RC3H2 RCBTB1 RCN2 RCOR1 REST RHEB RNF4 RNF6 RPS6KA3 RREB1 RUFY2 SFMBT1 SFPQ SFT2D2 SH3KBP1 SIKE1 SKI SLC25A44 SLC38A2 SLC71A1 SMAD5 SOS1 SPRED1 SRP68 SS18 SSH2 STK38 SYVN1 TAB2 TAOK3 TBC1D9B TCEANC TCF4 TENT5C TMEM209 TMEM64 TNFSF9 TNRC6B TNRC6C TRIB1 TRIM35 TRPS1 TSPAN14 UBLCP1 UPF2 USP14 WDR26 WDR45B WEE1 YIPF5 YJU2B ZDHHC21 ZMYM2 ZNF260 ZNRF3
Column: KRNB_A_2449775_SM9584.xlsx-Comparison_Loeb_vs_Hart-Supplemental_table_4_B_Comparison_Loeb_vs_Hart; KRNB_A_2449775_SM9584.xlsx-Comparison_Loeb_vs_Diener-Supplemental_table_4_C_Comparison_Loeb_vs_Diener; KRNB_A_2449775_SM9584.xlsx-Venny_2_1_results-Unnamed_1

Genes (80): ACTA1 ADAM23 ANKRD12 ARL6IP5 ARRDC2 ASAP2 ATP6V1G1 BMAL1 BORCS7 CCNJL CCPG1 CCR9 CDKL2 CDS1 COMMD6 DELE1 DIPK2A DOK2 EN2 FCHO2 GALT GFRA2 GLIPR1 GNAS GNG2 H3-3A IL16 IL6R INPP5A IRF2BP2 IRS2 JCHAIN KAT6A KLF3 KLHL24 KRCC1 LATS2 LILRA1 LILRB1 MARF1 MPEG1 MPP7 MS4A7 MTR MTURN MYO1E NECAB1 NFATC2IP NRCAM NSG2 NUFIP2 OLFM4 PCSK5 PF4V1 PFN2 POLDIP3 PTPN12 RANBP10 RAPGEF6 RCHY1 REPS2 RPRD2 SACM1L SARAF SLC19A3 SLC49A4 SMOC1 SNRPN SNX1 THBD TNS3 TOMM7 ULK2 VAMP3 VPS4B ZBTB44 ZNF12 ZNF451 ZNF83 ZSCAN18
Column: KRNB_A_2449775_SM9584.xlsx-Comparison_Loeb_vs_Hart-Unnamed_2; KRNB_A_2449775_SM9584.xlsx-Venny_2_1_results-Unnamed_2

Genes (211): AAK1 ABCA9 ABI2 ACSL6 ACVR1C AKT3 AMIGO1 AMT ANKH ANKRD44 ANTXR2 ARAP3 ARG1 ARHGEF6 ARHGEF7 ARL4C ARRDC2 ATF7IP2 ATP6V1G1 BCL11A BRD1 BTLA C16orf54 C1orf21 CA5B CA6 CACNA2D2 CAMK4 CBFA2T2 CCPG1 CCR9 CDKN1B CEP68 CFAP184 CHURC1 CLN8 CNOT6L COBLL1 CSNK1G2 CTSC CYB561D1 CYFIP2 CYLD DCAF16 DOK2 DRAM2 DYRK2 EEPD1 EHD1 ENTPD1 EPS8 ESYT2 F13A1 FAM8A1 FBXO11 FBXO32 FDX1 FGD4 FGL2 FRYL FTH1 FZD1 GAB2 GABARAPL1 GALNT12 GATA3 GFRA2 GLCCI1 GLIPR1 GNA13 GNAS GNG2 GPR174 HECA HELZ HYI ICOSLG IER5 IGF1R IL16 IL6R IRF2BP2 IRS2 JCHAIN KAT6A KBTBD11 KDM7A KLF3 KLHDC1 KLHL24 LATS2 LEPROTL1 LHFPL2 LILRA1 LILRB1 LPAR6 LRRC70 LRRC8C MARCHF1 MEF2C MGAT4A MGP MIDN MPEG1 MPP7 MS4A3 MS4A7 MTURN MYB MYO1E NIBAN1 NIN NKTR NLRP1 NPTX2 NR1D2 NR3C2 OLFM4 OSBPL3 OSBPL8 OXNAD1 PAG1 PCSK5 PDCD4 PDE7A PELI1 PF4V1 PHC3 PHF20L1 PHF21A PHF3 PID1 PIK3CA PITPNC1 PLAG1 PLEKHA1 PLEKHA2 PLXDC1 PRKCA PRKX PTGR3 PTPN12 PTPN22 PTPN4 RAB11FIP4 RAPGEF6 RCBTB2 RCOR1 RETREG3 RICTOR RNF166 RTL10 S1PR1 S1PR3 SARAF SEMA5A SERINC1 SESN3 SGK3 SGTB SLC12A6 SLC26A11 SLC35E2B SLC49A4 SLC8A1 SMAD3 SMAD7 SNRPN SNTB2 SNURF SNX1 SORT1 SSH2 SYTL2 TBC1D4 TCF4 TCP11L2 TGFBR2 THBD TNRC6B TNS3 TRIB2 TRPS1 UBASH3B UBE2Q2 UBN2 ULK2 USP9X VAV3 VCAN VIPR1 VSIG1 WDFY3 YTHDC1 ZC3H6 ZEB2 ZFP36L2 ZHX2 ZMYM2 ZNF10 ZNF185 ZNF318 ZNF33B ZNF528 ZNF792 ZNF793 ZNF83 ZNF880 ZSCAN18 ZSWIM6 ZXDB
Column: KRNB_A_2449775_SM9584.xlsx-Comparison_Loeb_vs_Diener-Unnamed_2

Genes (480): AAK1 ABCA5 ABCA9 ABI2 ACSL6 ACTA1 ACTR10 ACVR1C ACVR2A ADAM23 ADNP ADRB1 AFF4 AKT3 AMIGO1 AMT AMZ1 ANKH ANKRD12 ANKRD44 ANTXR2 ARAP3 ARG1 ARHGAP32 ARHGEF6 ARHGEF7 ARL2BP ARL4C ARL6IP5 ARMC8 ARRDC2 ASAP2 ATAD2B ATF7IP2 ATP2B1 ATP6V1G1 ATXN1L BAG5 BCL11A BCL2L15 BCL2L2 BMAL1 BORCS7 BRD1 BRWD1 BTLA BTN3A1 C16orf54 C1orf21 C2orf68 C8orf44-SGK3 C9orf78 CA5B CA6 CACNA2D2 CAMK4 CARS2 CATSPER2 CBFA2T2 CCDC144A CCDC39 CCNJL CCPG1 CCR9 CDC14B CDC42SE2 CDKL2 CDKN1B CDS1 CEP68 CFAP184 CHD9 CHURC1 CLN8 CNNM1 CNOT6 CNOT6L CNST CNTN4 COBLL1 COL4A4 COMMD6 CPA3 CPEB4 CSNK1G2 CTNND1 CTSC CUL3 CUX1 CYB561D1 CYFIP2 CYLD DCAF16 DCP2 DDX43 DELE1 DENND5A DENND5B DIP2A DIPK2A DMTF1 DNAJB14 DNAJC27 DOCK5 DOK2 DRAM2 DRP2 DYRK2 EEPD1 EGLN3 EHD1 ELF1 EN2 ENTPD1 ENTPD4 EPS8 ERP44 ESYT2 F11R F13A1 FAM117B FAM133B FAM76A FAM76B FAM8A1 FBLN1 FBXO11 FBXO32 FBXO9 FCHO2 FCRL1 FDX1 FGD4 FGF9 FGL2 FHIP2A FMO5 FNIP1 FOXP1 FRYL FTH1 FUT4 FZD1 G3BP2 GAB2 GABARAPL1 GALNT12 GALT GATA3 GATAD2B GFRA2 GLCCI1 GLIPR1 GLUL GNA13 GNAL GNAS GNG2 GPR107 GPR174 H3-3A HAPLN2 HBS1L HECA HELZ HEMK2 HERC4 HMBOX1 HYI ICOSLG IER5 IGF1R IL16 IL1RAP IL6R IL6ST INO80D INPP5A IPO9 IRF2BP2 IRS2 JADE1 JCHAIN KAT6A KBTBD11 KDM7A KHNYN KIFC2 KLF3 KLHDC1 KLHL24 KPNA1 KRCC1 LATS2 LDLRAD2 LEMD3 LEPROTL1 LGALSL LHFPL2 LILRA1 LILRB1 LPAR6 LPCAT2 LRRC70 LRRC8C MAPK1 MARCHF1 MARCHF6 MARF1 MBNL2 MBTD1 MCTP1 MED13L MEF2C METTL9 MGAT4A MGP MIDN MITF MOSMO MPEG1 MPP7 MS4A3 MS4A7 MTR MTURN MYB MYO1E NBPF3 NDFIP1 NECAB1 NEXMIF NFATC2IP NFYA NIBAN1 NIN NIPSNAP3A NKTR NLRP1 NPTX2 NR1D2 NR3C2 NRCAM NSG2 NUAK1 NUFIP2 OLFM4 OSBPL2 OSBPL3 OSBPL8 OTULINL OXNAD1 PAG1 PAPPA PARP15 PATJ PCSK5 PDCD4 PDE7A PDS5A PELI1 PF4V1 PFN2 PHC3 PHF20L1 PHF21A PHF3 PID1 PIK3CA PITPNC1 PJA2 PLAG1 PLEKHA1 PLEKHA2 PLEKHF2 PLEKHG2 PLXDC1 PLXNA4 PLXNC1 PMP22 POLDIP3 PPIG PPM1A PPP1R17 PRKAB2 PRKCA PRKN PRKX PRPF38B PRR15 PSKH1 PTBP2 PTCD3 PTGR3 PTPN12 PTPN22 PTPN4 PTPRC PTPRJ RAB11FIP4 RANBP10 RAP1B RAPGEF6 RC3H1 RCBTB2 RCHY1 RCOR1 RELCH RELL1 REPS2 RETREG3 RFX7 RGPD5 RHOQ RICTOR RNF166 RNPC3 RPRD2 RPS14 RPS3 RPS6KA3 RSRP1 RTL10 S100PBP S1PR1 S1PR3 SACM1L SAP30L SARAF SATB1 SEMA5A SERINC1 SERINC3 SERTAD2 SESN3 SESTD1 SF3B1 SGCD SGK3 SGTB SH3BP4 SH3D19 SHROOM4 SIRT1 SLC10A2 SLC12A6 SLC19A3 SLC25A36 SLC26A11 SLC35E2B SLC49A4 SLC4A4 SLC8A1 SLC9A4 SLC9A8 SLU7 SMAD3 SMAD7 SMC1A SMIM24 SMOC1 SNED1 SNRPN SNTB2 SNURF SNX1 SNX29 SORT1 SPIN1 SPIN2B SSH2 ST8SIA4 STIM2 STOX2 STYX SUPT7L SVIL SYPL1 SYTL2 TBC1D15 TBC1D23 TBC1D4 TCF4 TCP11L2 TGFBR1 TGFBR2 THBD TMEM123 TMEM144 TMEM170B TMF1 TNKS TNRC6B TNS3 TOMM20 TOMM7 TRAPPC10 TRIB2 TRIM2 TRPS1 TSC1 TTC14 TULP4 UBASH3B UBE2Q2 UBE2R2 UBN2 UFL1 ULK2 UQCRB USP15 USP43 USP9X UST VAMP3 VAV3 VCAN VCF1 VEZF1 VGLL3 VIPR1 VPS4B VSIG1 WDFY3 WDR33 WDR82 WNK1 WTAP YAF2 YTHDC1 YTHDC2 ZBTB10 ZBTB38 ZBTB41 ZBTB44 ZC3H12B ZC3H6 ZDHHC2 ZEB2 ZFAND6 ZFP36L2 ZHX2 ZKSCAN1 ZMYM2 ZNF10 ZNF12 ZNF135 ZNF148 ZNF185 ZNF211 ZNF226 ZNF236 ZNF248 ZNF25 ZNF318 ZNF33A ZNF33B ZNF445 ZNF451 ZNF493 ZNF516 ZNF528 ZNF577 ZNF644 ZNF675 ZNF709 ZNF714 ZNF721 ZNF786 ZNF792 ZNF793 ZNF808 ZNF83 ZNF845 ZNF85 ZNF880 ZSCAN18 ZSWIM6 ZXDB ZXDC
Column: KRNB_A_2449775_SM9584.xlsx-Venny_2_1_results-Unnamed_3

Genes (77): ACTA1 ADAM23 ARL6IP5 ARRDC2 ASAP2 ATP6V1G1 BMAL1 BORCS7 C16orf54 CCNJL CCPG1 CCR9 CDS1 CNOT6L COMMD6 DELE1 DOK2 FCHO2 GALT GFRA2 GNAS GNG2 H3-3A IL6R INO80D INPP5A IRF2BP2 IRS2 JCHAIN KAT6A KLHL24 KRCC1 LATS2 LILRA1 LILRB1 MARF1 MPEG1 MPP7 MS4A7 MTR MYO1E NECAB1 NFATC2IP NRCAM NSG2 OLFM4 PDS5A PF4V1 PFN2 PLXNC1 POLDIP3 PTPN12 RAPGEF6 RCHY1 REPS2 RPRD2 SACM1L SARAF SGCD SLC19A3 SLC49A4 SMAD7 SMOC1 SNRPN SPIN2B TMEM170B TNS3 TOMM7 UBE2Q2 ULK2 VAMP3 VPS4B ZBTB44 ZNF12 ZNF451 ZNF83 ZSCAN18
Column: KRNB_A_2449775_SM9583.xlsx-Mean_RLUs-Gene

Genes (9): CCR9 CDS1 CNOT6L COMMD6 DELE1 DOK2 EN2 FCHO2 GALT
Column: KRNB_A_2449775_SM9581.pdf-1-Unnamed_0

Genes (8): GFRA2 GNAS GNG2 H3-3A IL6R INO80D INPP5A JCHAIN
Column: KRNB_A_2449775_SM9581.pdf-2-Unnamed_0

Genes (11): IRF2BP2 IRS2 KAT6A KLHL24 KRCC1 LATS2 LILRA1 LILRB1 MARF1 MPEG1 MPP7
Column: KRNB_A_2449775_SM9581.pdf-3-Unnamed_0

Genes (8): MS4A7 MTR MYO1E NECAB1 NFATC2IP NRCAM NSG2 OLFM4
Column: KRNB_A_2449775_SM9581.pdf-4-Unnamed_0

Genes (10): PDS5A PF4V1 PFN2 PLXNC1 POLDIP3 PTPN12 RAPGEF6 RCHY1 REPS2 RPRD2
Column: KRNB_A_2449775_SM9581.pdf-5-Unnamed_0

Genes (10): SACM1L SARAF SGCD SLC19A3 SLC49A4 SMAD7 SMOC1 SNRPN SPIN2B TMEM170B
Column: KRNB_A_2449775_SM9581.pdf-6-Unnamed_0

Genes (10): TNS3 UBE2Q2 ULK2 VAMP3 VPS4B ZBTB44 ZNF12 ZNF451 ZNF83 ZSCAN18
Column: KRNB_A_2449775_SM9581.pdf-7-Unnamed_0

Genes (34): ADAM23 C16orf54 CNOT6L DOK2 FCHO2 GFRA2 GNG2 INO80D INPP5A KLHL24 LATS2 LILRA1 LILRB1 MS4A7 MTR NECAB1 PDS5A PFN2 PLXNC1 POLDIP3 SGCD SLC49A4 SMAD7 SMOC1 SNRPN SPIN2B TMEM170B TNS3 TOMM7 UBE2Q2 VAMP3 VPS4B ZNF12 ZSCAN18
Column: KRNB_A_2449775_SM9581.pdf-10-Gene

Genes (39): ACTA1 ARL6IP5 ARRDC2 ATP6V1G1 BMAL1 BORCS7 CCPG1 CCR9 CDS1 COMMD6 DELE1 GALT GNAS H3-3A IL6R IRS2 JCHAIN KAT6A KRCC1 MARF1 MPEG1 MPP7 MYO1E NFATC2IP NRCAM NSG2 OLFM4 PF4V1 PTPN12 RAPGEF6 RCHY1 REPS2 RPRD2 SACM1L SLC19A3 ULK2 ZBTB44 ZNF451 ZNF83
Column: KRNB_A_2449775_SM9581.pdf-11-ANKRD12_2

Genes (78): ACTA1 ADAM23 ARL6IP5 ARRDC2 ASAP2 ATP6V1G1 BMAL1 BORCS7 C16orf54 CCNJL CCPG1 CCR9 CDS1 CNOT6L COMMD6 DELE1 DOK2 EN2 FCHO2 GALT GFRA2 GNAS GNG2 H3-3A IL6R INO80D INPP5A IRF2BP2 IRS2 JCHAIN KAT6A KLHL24 KRCC1 LATS2 LILRA1 LILRB1 MARF1 MPEG1 MPP7 MS4A7 MTR MYO1E NECAB1 NFATC2IP NRCAM NSG2 OLFM4 PDS5A PF4V1 PFN2 PLXNC1 POLDIP3 PTPN12 RAPGEF6 RCHY1 REPS2 RPRD2 SACM1L SARAF SGCD SLC19A3 SLC49A4 SMAD7 SMOC1 SNRPN SPIN2B TMEM170B TNS3 TOMM7 UBE2Q2 ULK2 VAMP3 VPS4B ZBTB44 ZNF12 ZNF451 ZNF83 ZSCAN18
Column: KRNB_A_2449775_SM9580.xlsx-miR-155-5p_target_genes-Gene

Genes (90): ACTA1 ADAM23 ANKRD12 ARL6IP5 ARRDC2 ASAP2 ATP6V1G1 BMAL1 BORCS7 C16orf54 CCNJL CCPG1 CCR9 CDKL2 CDS1 CNOT6L COMMD6 DELE1 DIPK2A DOK2 EN2 FCHO2 GALT GFRA2 GLIPR1 GNAS GNG2 H3-3A IL16 IL6R INO80D INPP5A IRF2BP2 IRS2 JCHAIN KAT6A KLF3 KLHL24 KRCC1 LATS2 LILRA1 LILRB1 MARF1 MPEG1 MPP7 MS4A7 MTR MTURN MYO1E NECAB1 NFATC2IP NRCAM NSG2 NUFIP2 OLFM4 PCSK5 PDS5A PF4V1 PFN2 PLXNC1 POLDIP3 PTPN12 RANBP10 RAPGEF6 RCHY1 REPS2 RPRD2 SACM1L SARAF SGCD SLC19A3 SLC49A4 SMAD7 SMOC1 SNRPN SNX1 SPIN2B THBD TMEM170B TNS3 TOMM7 UBE2Q2 ULK2 VAMP3 VPS4B ZBTB44 ZNF12 ZNF451 ZNF83 ZSCAN18
Column: KRNB_A_2449775_SM9580.xlsx-List_of_all_tested_target_genes-List_of_all_tested_target_genes

Paper: PMC11730359
